Gene lists read by software from the paper's tables and supplementary files (Rummagene). Names were converted to human gene symbols, whatever the organism studied; row order is not kept.

Genes (6): SRPK2 SLC43A1 POLR3GL SLC7A11 IL12RB1 PSAT1
Column: 13148_2025_1818_MOESM1_ESM.xlsx-S6-Unnamed_3

Paper: PMC11762500
